Paper: PMC7018556
Source: Rummagene, which extracts columns of genes from supplementary tables. Genes are given as human symbols even where the study used another organism, and not in the table's order.

Column: v1.xml-Table_1-Gene_Name
Genes (9): LYSET SLC35A1 PABIR3 TPI1 JUN PHKB KRCC1 CDC14B MAP3K7
